Paper: PMC7050466
Source: Rummagene, which extracts columns of genes from supplementary tables. Genes are given as human symbols even where the study used another organism, and not in the table's order.

Column: v1.xml-Tabel_1-Name
Genes (8): TRPM1, TRPM2, TRPM3, TRPM4, TRPM5, TRPM6, TRPM7, TRPM8
